Gene lists read by software from the paper's tables and supplementary files (Rummagene). Names were converted to human gene symbols, whatever the organism studied; row order is not kept.

Genes (79): ABCC1, ACAD11, ACR, ACVR1C, ADAM18, ADSS2, AFG2B, ALDH5A1, APLNR, ARSL, ATM, ATP10A, ATPSCKMT, CCT5, CD200R1, CEBPZ, CHEK2, CHRDL2, CHRNA3, CNTROB, CTR9, CYP1B1, DBH, DNAAF19, DNAH8, EEF1B2, EHD1, ENPP6, FBN1, FLNB, FRYL, GORASP1, IGF2R, IGHMBP2, KCNQ5, LAMB4, LCTL, MCM2, MDN1, MMP10, MMP15, MRE11, MTHFR, MUTYH, MYH4, MYO3A, MYOF, NOS1, NPAS4, OLAH, OPN4, PDS5B, PHKB, POGLUT3, POLG, PTPN21, RTN4, SAAL1, SLBP, SLC25A5, SLC38A10, SLCO2A1, SMC6, SRXN1, STS, SWSAP1, TARS1, TAS1R1, TGM7, TIMP3, TLL2, TNK2, TRAM1L1, TTC39C, WARS1, WDR6, XRCC2, ZNF276, ZRANB1
Column: Table_1.XLSX-RUN-ⅠPathogenic-Gene
Caption: filters to filter out potential false positive variants. The parameters are summarized in the **Supplementary Table S1**  Variant filtering and classification parameters and the whole list of candidate genes  Click here for additional data file

Genes (9): ATM, CHEK2, CHRNA3, CTR9, IGF2R, MRE11, MUTYH, NCK1, XRCC2
Column: fgene-10-00527.nxml--Gene
Caption: whole exome sequencing, and the kinship of the samples varied from 0.016 to 0.25 (**Table 1**)  Candidate predisposition genes identified from non-BRCA1/2 pedigreesMRE11XRCC2CHEK2CHRNA3ATMCTR9IGF2RMUTYHNCK1

Paper: PMC6557995
